Paper: PMC7409490 (part 4 of 5)
Gene lists read by software from the paper's tables and supplementary files (Rummagene). Names were converted to human gene symbols, whatever the organism studied; row order is not kept.

Column: 13045_2020_933_MOESM2_ESM.xlsx-Table_S12-Unnamed_20
Caption: Fifty two NDMM patients were consented with IRB approval for bone marrow aspirates for CD**1**  Additional file 2. Supplementary Information-2
Genes (1005): A1BG, ABCA1, ABCA7, ABCC4, ABHD17A, ABHD6, ABLIM2, ACAP1, ACKR2, ACTA2, ADAMTS14, ADAP1, ADARB1, ADD2, ADGRA1, ADGRA2, ADGRE3, ADGRG5, AFG3L2, AGFG1, AGO2, AHCTF1, AHNAK, AIMP1, AK9, AKAP12, AKAP7, AKAP9, ANKH, ANKRD11, ANKRD23, ANKRD36B, ANP32A, ANTKMT, APBB1IP, APH1B, APOL3, ARAP3, ARHGAP28, ARHGAP42, ARHGAP6, ARID4B, ARID5A, ARIH1, ARK2C, ARL6IP6, ARMH1, ARPC5L, ARPP19, ARRB1, ARSD, ARTN, ASB10, ASH1L, ASXL1, ATL2, ATL3, ATP11C, ATP13A4, ATP5F1D, ATP6V0D1, ATP6V1D, ATRX, ATXN2, AXL, B3GNT2, BAG3, BASP1, BCAN, BCL2, BCL6, BCL7A, BDP1, BEST2, BICD1, BIN1, BMP7, BMPR1A, BMPR2, BPIFA2, BPTF, BRD3, BRD4, BRSK1, BRWD1, BTBD3, BUD13, C11orf58, C20orf203, C2orf69, C5AR1, C8orf82, CA1, CACNA1F, CACNB1, CACNB3, CACNG6, CACYBP, CADM3, CADPS2, CALB2, CALML3, CALN1, CAMK1G, CAPN9, CAPRIN1, CASP6, CBFA2T2, CBX3, CBX5, CCAR1, CCDC14, CCDC149, CCDC152, CCDC93, CCL25, CCL5, CCNT2, CCSER2, CCT6A, CD2, CD300A, CD33, CD36, CD53, CD55, CD6, CD81, CD93, CDC14B, CDC42, CDCA7L, CDH19, CDH23, CDH4, CDK5R2, CDKN1C, CDX1, CDYL2, CEACAM21, CEACAM3, CEBPG, CELF2, CENPV, CEP350, CEP55, CERS3, CFAP46, CFAP74, CFLAR, CGGBP1, CHD2, CHRM1, CHST11, CLASP2, CLCN5, CLIC6, CLIP1, CLIP3, CLMN, CLSTN2, CLTB, CLUH, CMA1, CMTM6, CNNM4, CNOT10, CNPY3, CNR2, CNST, CNTN1, CNTN5, CNTNAP2, COL11A2, COMTD1, COPS6, CPA4, CPEB3, CPSF3, CRBN, CREB1, CREB3L1, CREBRF, CRYBG3, CSNK1D, CTSH, CTTNBP2, CUL5, CXCL12, CXXC5, CYFIP1, CYFIP2, CYP1B1, CYP2S1, CYTH1, DCBLD1, DCN, DDR1, DEFB124, DENND4C, DENND6B, DEPTOR, DERL3, DGKK, DIDO1, DIPK2B, DIRAS2, DKC1, DLGAP1, DNAH1, DNAH3, DNAH7, DNAI2, DNAJA4, DNAJB13, DNAJB5, DNAJC18, DNAJC5B, DNLZ, DNMT1, DOCK1, DOCK11, DOCK3, DPEP1, DPM3, DPYD, DRC8, DRD5, DSE, DST, DTNA, DUSP4, DUSP7, DYNC2I1, DYRK3, EBF1, ECE1, ECT2, EDA2R, EED, EEF1D, EFNA1, EGFR, EID1, EIF3A, EIF3B, ELF2, ELP2, EML4, ENO2, ENPP2, ENPP7, ENTPD1, ENTPD2, EP300, EP400, EPB41L2, EPB42, EPG5, EPHA8, EPHB6, EPM2A, ERGIC1, ESRRB, ETNK2, EVI5, EXOC3L2, EXOSC2, F7, FAM114A1, FAM149A, FAM161A, FAM171A1, FAM178B, FAM20B, FAM53A, FARP2, FBL, FBXL15, FBXL18, FBXO11, FBXW10B, FCHO2, FCN1, FCRL5, FFAR2, FGD3, FGD5, FHDC1, FKBP2, FKBP5, FLVCR1, FLVCR2, FMN1, FOSL2, FOXN1, FOXN4, FOXO6, FPR1, FRMD4B, FSCN3, FUT3, FYCO1, G6PC1, GAB4, GADD45GIP1, GALK1, GALNT2, GAPDHS, GATA2, GATAD1, GBGT1, GCK, GDF3, GDF5, GDPD1, GFI1B, GFM1, GGA1, GGCT, GIGYF1, GJB4, GJC1, GLG1, GLI3, GLMP, GLP1R, GNAO1, GNB1, GNG2, GOLGA1, GOLGA4, GON4L, GOSR2, GPATCH1, GPATCH4, GPBP1L1, GPC4, GPR12, GPR173, GPR50, GPR55, GPRC5A, GRID1, GRN, GRSF1, GSDME, GSX1, GUCY1B1, GULP1, GUSB, GYPC, HBM, HCCS, HCK, HELLS, HERC2, HIC2, HIF1A, HIP1, HIVEP3, HLA-DMA, HLA-DOA, HLA-DPB1, HLA-DQB2, HM13, HMGXB4, HNF4A, HNRNPD, HORMAD2, HOXA1, HOXA5, HOXB3, HOXB7, HOXC4, HP1BP3, HRH3, HS3ST2, HSPB6, HTR4, HTRA1, HVCN1, IFI16, IFI30, IFNLR1, IFT122, IGF1, IGF2BP3, IGFBP6, IGLL5, IL1RN, IL2RA, ILF3, IMMP2L, ING5, INPP5E, INSR, INTS15, IQCK, IQGAP3, IQSEC2, IQSEC3, IRAG1, ISLR2, ITGA8, ITGAM, ITGB2, ITGB3, ITGB8, ITPK1, ITPRIPL1, ITPRIPL2, ITSN2, JAK1, JMJD1C, KALRN, KAT2A, KCND2, KCNE3, KCNG2, KCNJ5, KCNMA1, KCNMB1, KCNN4, KDM2A, KDM4B, KHDC4, KHDRBS1, KHSRP, KIAA1958, KIF11, KIF5C, KIF9, KIT, KLF10, KLF6, KLHL14, KLHL20, KLHL24, KLHL6, KLK11, KLK2, KLK4, KMT2C, KRABD3, KRT78, KSR1, LAG3, LAMA4, LAMA5, LAMP3, LAPTM4B, LARP1, LARP4B, LCNL1, LCOR, LDB2, LGALS8, LILRA2, LILRB1, LIPT1, LMX1A, LPAR5, LPCAT2, LRCH3, LRFN3, LRG1, LRPPRC, LRRC32, LRRC43, LRRFIP1, LRTM1, LSG1, LSM14A, LSM14B, LSM4, LSM7, LUC7L3, LYN, MAFB, MAGI2, MAGIX, MAP1A, MAP2K7, MAP3K19, MAP4K4, MAP6, MAPK12, MAPK13, MAT1A, MB21D2, MCAM, MCC, MCM3, MCM4, MCM6, MDM4, MECR, MED1, MED13L, MED16, MED28, MEGF11, MIB2, MICOS13, MLLT3, MLXIP, MNDA, MORN3, MPP1, MPP3, MPV17L, MR1, MRAP, MRO, MRPL1, MRPL20, MRPL34, MRPS21, MRPS25, MRPS5, MTAP, MTF2, MTMR9, MTOR, MTR, MTSS1, MTUS1, MUC12, MUC5AC, MUC5B, MXD4, MXRA8, MYH10, MYH14, MYOZ3, NAA38, NABP1, NADK, NADSYN1, NAP1L1, NASP, NAT10, NAV2, NBEA, NCAM2, NCK2, NCR1, NDE1, NDRG1, NDUFA11, NDUFA13, NDUFA3, NDUFB1, NDUFB2, NDUFB7, NDUFS1, NDUFS7, NELFB, NEU3, NFAM1, NFAT5, NFATC2, NFATC2IP, NFIX, NFU1, NIT2, NKD1, NKIRAS1, NKX3-1, NKX6-3, NLRC5, NLRP2, NLRP4, NLRP7, NME4, NMT1, NOM1, NOP14, NPEPPS, NPR3, NR3C1, NSD1, NTPCR, NTRK3, NUAK1, NUDT5, NUFIP2, NUP153, NUP62, NUP85, NUP88, NXPE1, NXPH2, OASL, ODF2, OGT, OLA1, OR1Q1, OR7A5, OSBP2, OSGEP, OTUB1, OXSM, P2RX7, PAG1, PAK2, PAPOLA, PAPPA, PAPPA2, PARD3, PARD3B, PARP15, PARVG, PATZ1, PBOV1, PCGF5, PCSK5, PDCD2L, PDPK1, PDS5A, PEX19, PFKP, PHB1, PHF2, PHF20, PHF3, PHLDB1, PHLPP1, PIK3C2B, PIK3C3, PIN4, PIP4K2A, PIRT, PKIG, PKP1, PKP2, PLA2G4A, PLAC8, PLAUR, PLBD1, PLEKHA6, PLEKHG1, PLK5, PLPP2, PML, PMPCB, PNKD, POLH, POLR2I, POLRMT, POM121C, POMGNT1, PPP1R14B, PPP1R16B, PPP2CA, PPP2R2A, PPP6R3, PRC1, PRCD, PRDM12, PRDM5, PRELID3B, PREX1, PRKD2, PRLR, PRODH2, PRPF38B, PRPF6, PRPH2, PRSS21, PRSS8, PRXL2A, PSAPL1, PSG5, PSIP1, PSMB4, PTCD3, PTEN, PTER, PTGS1, PTP4A3, PTPN22, PTPN4, PTPRD, PTPRS, PUM1, PURB, PVR, QSER1, QTRT1, RAB11FIP1, RAB1A, RAB28, RAB8B, RABGAP1L, RALGPS1, RANBP2, RAP1A, RARB, RASA3, RASEF, RASSF8, RAVER2, RBAK, RBBP5, RBBP6, RBFOX2, RBM15, RBM25, RBM39, RBM6, RCAN3, RCN3, RCOR3, REX1BD, RFTN1, RFX5, RGR, RGS10, RGS16, RHAG, RHOH, RHOJ, RLBP1, RNASEH2C, RNF180, RNFT2, ROBO4, ROR2, RORA, RPL24, RPL27, RPL35A, RPL38, RPP40, RPS21, RPS6KA2, RPS7, RRAGD, RSL1D1, RSRC1, RTN4R, RTP5, RUVBL2, S1PR2, S1PR3, SAC3D1, SACK1A, SAMD15, SART3, SASH1, SAXO1, SCD, SCGB2B2, SCN8A, SCN9A, SDK2, SEC22C, SEC24A, SEH1L, SEL1L3, SELP, SEMA3E, SERINC5, SERPINA1, SERPINB2, SETBP1, SETD6, SEZ6L2, SF3A2, SGCA, SGPP2, SH3D19, SH3RF1, SH3TC1, SHISA8, SKAP1, SKAP2, SKI, SLC12A9, SLC16A7, SLC18A1, SLC1A7, SLC22A17, SLC22A3, SLC22A7, SLC29A1, SLC2A13, SLC2A3, SLC2A4RG, SLC35F2, SLC37A1, SLC44A1, SLC4A1, SLC4A7, SLC52A3, SLC67A1, SLC6A13, SLC6A9, SLC7A8, SLCO2B1, SLCO3A1, SLCO4A1, SLF2, SLN, SLTM, SMARCA2, SMARCC1, SMC5, SMCP, SMG1, SMIM13, SMPDL3B, SNCA, SNRNP48, SNRPD1, SNRPD2, SNRPG, SNX1, SNX9, SOCS7, SOHLH2, SON, SORBS3, SOWAHC, SOX1, SOX13, SPEF2, SPG7, SPINK4, SPOCK2, SPPL2A, SPSB1, SPTA1, SRFBP1, SRRM2, SSR2, ST8SIA3, STAB1, STAMBPL1, STAT5A, STAT5B, STAT6, STX3, SUPT7L, SUSD1, SV2C, SWAP70, SYN1, SYNGR1, SYNM, SYT2, TAF9B, TAFA5, TAOK1, TBX21, TBX5, TCERG1, TCF3, TCIRG1, TCL1A, TECTA, TEK, TENT4B, TET1, TFAP2A, TFAP2C, TGFBR3, TGM3, THBD, THBS1, THOC1, THOC2, THSD7B, THY1, TINCR, TIPE1, TJP1, TKT, TLR6, TLR8, TMC6, TMED8, TMEM154, TMEM163, TMEM184B, TMEM235, TMEM238L, TMPO, TNFRSF10B, TNFRSF18, TNPO3, TNRC6B, TNS1, TOMM5, TOP1MT, TOP2A, TOR1AIP1, TPCN1, TPM4, TRA2A, TRANK1, TRAPPC5, TRIM13, TRIM24, TRIM29, TRIM33, TRIM38, TRIM50, TRIM56, TRIM61, TRPM6, TRRAP, TSPAN18, TSPAN2, TSPAN33, TSSC4, TTBK1, TTC39A, TTPAL, TUBGCP6, TYROBP, UBAC1, UBXN2A, UCKL1, UCMA, UNC93B1, UPK1B, UQCC3, USH1C, USP14, USP26, USP31, USP42, UTP14A, UTP23, VARS1, VCAN, VCPIP1, VGLL2, WDFY4, WDR18, WDR19, WDR33, WDR4, WDR41, WDR70, WDR86, WDR93, WEE1, WFIKKN2, WNT6, WTAP, WWC3, WWP1, XYLT1, YBEY, YY1, ZBED3, ZBTB1, ZBTB37, ZBTB44, ZBTB7A, ZC3H8, ZCCHC14, ZCCHC8, ZER1, ZFAND6, ZFHX3, ZFP90, ZIM2, ZKSCAN2, ZMIZ1, ZMYND8, ZNF232, ZNF26, ZNF273, ZNF3, ZNF367, ZNF37A, ZNF419, ZNF420, ZNF44, ZNF45, ZNF451, ZNF479, ZNF493, ZNF503, ZNF529, ZNF536, ZNF559, ZNF565, ZNF573, ZNF678, ZNF700, ZNF709, ZNF717, ZNF765, ZNF789, ZNF804A, ZNF81, ZNF843, ZNRF1, ZSCAN30

Column: 13045_2020_933_MOESM2_ESM.xlsx-Table_S15-Unnamed_0
Caption: Fifty two NDMM patients were consented with IRB approval for bone marrow aspirates for CD**1**  Additional file 2. Supplementary Information-2
Genes (1061): AASDH, ABCA7, ABHD12, ABHD14B, ABHD17A, ABHD2, ABI2, ABI3BP, ACACB, ACER3, ACKR2, ACOXL, ACSL1, ACTA2, ACVR1C, ADAM10, ADAMTS14, ADAP1, ADARB1, ADGRB3, ADSL, AFG3L2, AGPAT3, AGTPBP1, AHCTF1, AHCY, AIG1, AIP, AJAP1, AKAP1, AKAP10, AKAP13, AKAP7, ALDH3A2, ALKBH6, AMMECR1, ANGPTL6, ANK3, ANKHD1, ANKRD50, ANKRD6, ANO5, ANTKMT, AP4E1, APLP2, AQR, ARGLU1, ARHGAP35, ARHGAP4, ARHGAP42, ARHGAP5, ARHGEF40, ARID1B, ARL15, ARNT2, ARPC5L, ARRDC4, ARSD, ASB10, ASH1L, ASPH, ATIC, ATP10B, ATP11A, ATP13A4, ATP2A3, ATP2B4, ATP5MJ, ATP6V0C, ATP8B1, ATXN1, AVPR2, BANF1, BCAR3, BCAS4, BCL11A, BCL6, BCOR, BET1L, BFSP2, BIRC2, BIVM, BMAL2, BMF, BMP6, BMP7, BMPR2, BNIP3, BNIP3L, BPIFA2, BPTF, BRD3, BRD4, BRD8, BRWD1, BTBD10, BTBD3, C11orf58, C12orf57, C1orf198, C20orf203, C5AR1, CABLES1, CACNA1F, CACNG6, CADM1, CADM3, CADPS2, CALHM2, CALHM6, CALN1, CALR, CAMK1D, CAMSAP2, CANX, CAPN3, CAPN9, CAPRIN1, CARNS1, CAST, CBFA2T2, CBL, CBR4, CBX3, CBX5, CCAR1, CCDC14, CCDC50, CCDC85A, CCL5, CCND1, CCND2, CCT3, CCT6A, CD1D, CD200, CD226, CD36, CD59, CD79A, CD81, CDH1, CDH2, CDH23, CDK5R2, CDK5RAP2, CDKN1C, CDV3, CDYL2, CEBPG, CELF1, CELF2, CEP164, CEP68, CFAP54, CHD2, CHD7, CHD9, CHID1, CHMP4B, CHRM1, CHSY3, CIRBP, CLIC6, CLIP1, CLIP3, CLMN, CLN8, CLNS1A, CLPP, CLPTM1L, CLSTN2, CLTA, CLUH, CNKSR1, CNOT10, CNOT6, CNPY3, CNR2, CNTN1, CNTN4, CNTN5, COA7, COA8, COBLL1, COL4A5, COL4A6, COL9A2, COPZ2, CORO1B, COTL1, COX7B, COX7C, CPEB4, CREBRF, CREBZF, CRYZL1, CTDSPL2, CTNNA2, CTPS1, CTSC, CTSH, CUL5, CUX1, CXXC5, CYP1B1, DAB2, DCBLD1, DCLK1, DDHD1, DDR1, DDR2, DENND3, DET1, DGKQ, DHFR, DIAPH2, DIDO1, DIRAS1, DKC1, DLC1, DLG1, DMRT2, DMXL1, DMXL2, DNAAF1, DNAH1, DNAJA4, DNAJC1, DNAJC5B, DNLZ, DOCK1, DOCK3, DOCK8, DOCK9, DPH6, DPP7, DRC9, DST, DTNA, DUSP22, DUSP4, DUSP7, DYNC2I1, EBF1, ECSCR, EED, EFEMP1, EFNA1, EGFR, EID1, EIF3A, EIF3E, EIF3M, EIF4E3, ELAVL1, ELL, ELP4, ENAH, ENPP2, ENTPD1, ENTPD2, EP300, EPB42, EPHA8, EPHB1, EPHB6, EPSTI1, ERC1, ERC2, ERCC1, ESRRB, ESRRG, ETFA, EXOC3L2, EXOSC5, F12, FA2H, FADS3, FAH, FAM107B, FAM133A, FAM13A, FAM149A, FAM174C, FAM178B, FAM20B, FAM53A, FANCD2, FANCI, FAS, FBN3, FBXL18, FBXL20, FBXW10B, FCHO2, FCHSD2, FCN1, FCRL5, FER, FGR, FHL1, FKTN, FLOT1, FNIP2, FOXN4, FOXO1, FOXO6, FOXP2, FPR1, FRZB, FSTL5, FUT3, FUT8, FXR1, FZD3, GALE, GALNT12, GALNT2, GALT, GAPVD1, GAS2, GATC, GBA3, GFM1, GGA1, GGCT, GGCX, GJB4, GLA, GLIS3, GMPR, GMPS, GNAO1, GNAS, GNG2, GOLGA8A, GPATCH1, GPATCH4, GPBP1L1, GPM6A, GPR137B, GPR157, GPR173, GPR180, GPR50, GPR55, GPRC5D, GRID1, GRIP1, GRPEL1, GRSF1, GSDME, GSTM5, GSTO1, GTF2F1, GUCY1A2, GYPA, H1-7, HACD1, HBM, HBS1L, HCK, HCRTR1, HDDC2, HELLS, HEMK1, HERC2, HIC2, HIF1A, HIP1, HIVEP3, HLA-DMA, HLA-DPB1, HLA-DQB2, HMGXB4, HNF4A, HOMER1, HRH3, HSP90B1, HSPA4, HTR4, ICAM1, ICAM3, IFI27, IFI44, IFT80, IGF2BP3, IGFBP6, IGLL5, IGSF11, IL10RA, IL12RB1, IL21R, IL2RA, IL2RB, ILF3, IMMP2L, INPP4A, INPP5E, INSR, IP6K2, IPO5, IPO7, IQCK, IQGAP2, IQSEC3, IRF4, ISG15, ISL2, ITGA8, ITGAM, ITGB2, ITGB3BP, ITGB4, ITGB5, ITGB8, ITPR1, ITPR2, ITPRIPL2, ITSN1, IVD, JADE2, JAK2, JMJD1C, KANK1, KANSL3, KAT2A, KCNAB1, KCNE3, KCNG2, KCNH3, KCNMB1, KCNQ5, KCNS3, KDM4B, KHDRBS3, KIAA0513, KIAA1217, KIF5C, KIT, KLHL20, KLHL24, KLHL42, KLK11, KLK4, KMT2C, KMT2D, KMT5B, KRABD3, L3MBTL1, LAMC1, LAMP5, LAPTM4B, LARP1, LARP4B, LARS2, LCNL1, LCP1, LDHB, LDLRAD4, LGMN, LIG3, LILRA2, LIMK2, LIPT1, LMLN, LMX1A, LPAR5, LRFN3, LRP6, LRPPRC, LRRC25, LRRC32, LRRC41, LRRC43, LSAMP, LSM14A, LSM4, LSM7, LTBP1, LTBP3, LTN1, LUC7L3, LYN, LYRM4, LZTS2, LZTS3, MACROH2A1, MAGEC1, MAGI2, MAN1A1, MAN1C1, MAN2A2, MAP1A, MAP2, MAP3K19, MAP4K4, MAP6, MAPK1, MAPK12, MAT2B, MATR3, MBP, MCC, MCTP2, MDM2, ME2, MECR, MED1, MED13L, MED16, MEGF11, MEIS2, METRNL, METTL15, MFAP3L, MFHAS1, MFSD12, MGA, MGME1, MKLN1, MLIP, MNDA, MORC2, MORN3, MRO, MRPL11, MRPL20, MRPL22, MRPL34, MRPL54, MRRF, MSI2, MSLN, MTDH, MTPAP, MTSS1, MTUS1, MUC5AC, MX2, MXRA7, MYADM, MYEF2, MYEOV, MYLK, MYO6, MZF1, NAA25, NAA38, NAA40, NADSYN1, NAT10, NAV1, NAV2, NBEA, NCAM1, NCAPD3, NCEH1, NCLN, NCOR2, NDE1, NDNF, NDUFA12, NDUFA13, NDUFA3, NDUFS3, NDUFS7, NEDD9, NEK1, NEK6, NELFB, NEO1, NETO2, NEU1, NFAM1, NFAT5, NFIA, NFX1, NGLY1, NGRN, NIFK, NKAPD1, NKX6-3, NLGN4X, NLK, NLN, NLRP2, NLRP7, NOB1, NOD2, NOL4, NOL4L, NOL9, NOP14, NOS1, NOSIP, NPM1, NPR3, NR3C1, NRG2, NRG3, NRIP1, NSD1, NTNG1, NUCKS1, NUDT14, NUDT3, NUDT5, NUP62, NUP85, NUTM1, ODF2, OLA1, OPA3, OPHN1, OR8B8, OSBP2, OSGEPL1, OTULINL, OXR1, OXSM, PA2G4, PACSIN2, PALD1, PAM16, PAPPA, PAQR8, PARP10, PARVG, PAXBP1, PCDH9, PCNT, PDCD2L, PDCD6, PDHX, PDK1, PDLIM7, PDZRN4, PFKM, PFKP, PGLYRP2, PHB1, PHF21A, PIAS4, PIK3C2A, PIK3CB, PIK3R5, PILRA, PIM2, PIP5K1B, PIRT, PITPNC1, PKIG, PLA2G4A, PLAAT3, PLAUR, PLBD1, PLCB4, PLCL1, PLCL2, PML, PNKD, POLR1D, POLR2G, POLR2I, POLR3K, POLRMT, POM121C, POU2F2, PPAN, PPIA, PPIL3, PPP2R2B, PPP2R5C, PPP6R3, PRC1, PRDM5, PRELP, PRICKLE1, PRICKLE2, PRKAG2, PRKAR2A, PRKCA, PRKD2, PRKG1, PRODH2, PRPF4, PRPF6, PRR5, PRR7, PRRC2C, PRSS21, PRSS8, PSEN2, PSIP1, PSMA1, PSMA4, PSME4, PSMG4, PSTK, PTCD2, PTCD3, PTEN, PTGIR, PTK6, PTPN22, PTPRC, PTPRD, PTPRG, PTPRK, PTPRM, PXDC1, PXYLP1, QSER1, QSOX2, QTRT1, RAB11A, RAB14, RAB28, RAB3IL1, RAB6B, RABGAP1L, RABL6, RALGPS1, RANBP2, RAP1A, RAP1GAP2, RAPGEF4, RAPGEF5, RASA2, RASEF, RASSF6, RAVER2, RBBP6, RBFOX2, RBM39, RBMS1, RBMX, RBMX2, RCAN1, RCN3, RECK, REX1BD, RFK, RFT1, RFTN1, RFX3, RFX5, RHAG, RHOF, RHOQ, RNASEH2C, RNF111, RNF144A, RNF208, RNF44, ROBO1, ROR2, RPL13A, RPL22, RPL24, RPL29, RPL35A, RPL36, RPP40, RPS10, RPS19, RPS20, RPS24, RPS7, RPS9, RPSA, RRAGD, RRAS2, RRBP1, RREB1, RRM2, RSRC1, RSRP1, RTN4, RTN4R, RTP4, RTP5, RUVBL1, RYK, S100A12, SAC3D1, SAE1, SAFB2, SAMD12, SASH1, SATB1, SAXO1, SBF2, SCAI, SCAND3, SCAPER, SCD5, SCIN, SCNN1B, SDHAF2, SEH1L, SEL1L3, SERBP1, SERPINA1, SETBP1, SETD6, SEZ6L2, SF1, SF3A2, SFI1, SGK1, SGPP1, SGPP2, SHISA8, SHQ1, SHROOM3, SIDT1, SKAP2, SKIC8, SLC12A9, SLC16A3, SLC16A7, SLC17A7, SLC22A17, SLC22A23, SLC22A7, SLC24A1, SLC25A45, SLC25A5, SLC29A1, SLC2A3, SLC35A3, SLC37A1, SLC41A2, SLC47A1, SLC4A1, SLC67A1, SLC7A5, SLC9D1, SLF1, SLTM, SMAD1, SMARCA2, SMARCA4, SMARCC1, SMC5, SMOC1, SMOX, SMPDL3B, SNAPC5, SNCA, SNRNP70, SNRPD2, SNRPF, SNRPG, SNRPN, SNX1, SNX18, SNX5, SNX9, SOCS6, SOCS7, SON, SORD, SOX13, SPARC, SPEF2, SPEN, SPICE1, SPRING1, SPSB1, SQSTM1, SRA1, SRFBP1, SSBP3, SSBP4, SSPN, ST14, ST3GAL6, ST6GAL1, ST8SIA3, STAB1, STAG2, STARD9, STAT5B, STK40, STOML2, STON2, STX16, SUB1, SULF2, SUSD1, SVIL, SWAP70, SYMPK, SYN2, SYNGR3, SYT1, TAFA5, TALDO1, TBC1D16, TBC1D2B, TBCA, TBCEL, TCF3, TCL1A, TEK, TENT4A, TET3, TEX264, TFAP2A, TFDP2, TFE3, TFRC, TGM3, TGM7, THAP6, THBD, THEMIS2, THOC2, THOP1, TIMM44, TIPIN, TJP1, TKT, TLR3, TMBIM6, TMCC1, TMED3, TMEM108, TMEM163, TMEM168, TMEM192, TMEM220, TMEM259, TMEM260, TMOD2, TMTC2, TMX2, TNFAIP2, TNFRSF14, TNFRSF18, TNRC6C, TNS1, TOMM5, TOP1MT, TOPBP1, TP53I11, TPM4, TRA2A, TRAP1, TRAPPC5, TRIM14, TRIM22, TRIM50, TRIO, TRIQK, TRMT1, TRMT10C, TRNT1, TRPM6, TRPV2, TSHR, TTBK1, TTC3, TTC39A, TTC7B, TUBG1, TUBGCP5, TUBGCP6, TUSC1, TUT7, TYMP, TYROBP, UBAC1, UBE3D, UBXN2A, UBXN8, UHRF1, UNC13B, UNC93B1, UPF1, UQCC3, UQCR11, URI1, USP31, USP42, UTP14A, UVRAG, VARS1, VASH1, VDR, VILL, VNN2, VPS33B, VPS37B, VPS51, WASL, WDFY4, WDPCP, WDR1, WDR18, WDR41, WDR64, WDR83OS, WFIKKN2, ZBED3, ZBED6, ZBP1, ZBTB20, ZBTB38, ZBTB43, ZBTB44, ZC3H4, ZC3H8, ZDHHC14, ZDHHC21, ZFAND4, ZFR, ZIM2, ZMYND8, ZNF121, ZNF124, ZNF136, ZNF160, ZNF169, ZNF195, ZNF26, ZNF275, ZNF367, ZNF419, ZNF420, ZNF43, ZNF432, ZNF439, ZNF45, ZNF451, ZNF479, ZNF507, ZNF529, ZNF536, ZNF561, ZNF564, ZNF566, ZNF592, ZNF658, ZNF717, ZNF789, ZNF79, ZNF791, ZNF800, ZNF81, ZNF827, ZNF843, ZNF862, ZNRF1, ZNRF3, ZSCAN30, ZSWIM6

Column: 13045_2020_933_MOESM2_ESM.xlsx-Table_S15-Unnamed_13
Caption: Fifty two NDMM patients were consented with IRB approval for bone marrow aspirates for CD**1**  Additional file 2. Supplementary Information-2
Genes (1106): AASDH, ABCA1, ABCA7, ABHD12, ABHD14B, ABHD2, ABI2, ABI3BP, ACACB, ACER3, ACKR2, ACOXL, ACSL1, ACTA2, ACVR1C, ADAM10, ADAMTS14, ADAP1, ADARB1, ADGRB3, ADSL, AGPAT3, AGTPBP1, AHCTF1, AHCY, AIG1, AIP, AJAP1, AKAP1, AKAP10, AKAP13, AKAP7, ALDH3A2, ALKBH6, AMMECR1, ANGPTL6, ANK3, ANKHD1, ANKRD11, ANKRD50, ANKRD6, ANO5, ANP32A, ANTKMT, AP4E1, APLP2, AQR, ARGLU1, ARHGAP35, ARHGAP4, ARHGAP42, ARHGAP5, ARHGEF40, ARID1B, ARL15, ARNT2, ARPC5L, ARRDC4, ARSD, ASB10, ASH1L, ASPH, ASXL2, ATIC, ATP10B, ATP11A, ATP13A4, ATP2A3, ATP2B4, ATP5MJ, ATP6V0C, ATP8B1, ATXN1, AVPR2, BCAR3, BCAS4, BCL11A, BCL6, BCOR, BET1L, BFSP2, BIRC2, BIVM, BMAL2, BMF, BMP2K, BMP6, BMP7, BMPR2, BNIP3, BNIP3L, BPIFA2, BPTF, BRD3, BRD4, BRD8, BRWD1, BTBD10, BTBD3, C11orf58, C12orf57, C1orf198, C20orf203, C2orf76, C5AR1, CABLES1, CACNA1F, CACNG6, CADM1, CADM3, CADPS2, CALHM2, CALHM6, CALN1, CALR, CAMK1D, CAMSAP2, CANX, CAPN3, CAPN9, CAPRIN1, CARNS1, CAST, CBFA2T2, CBL, CBR4, CBX3, CBX5, CCDC14, CCDC169, CCDC50, CCDC85A, CCL5, CCND1, CCND2, CCT3, CCT6A, CD1D, CD200, CD226, CD36, CD59, CD79A, CD81, CDAN1, CDC23, CDH1, CDH2, CDH23, CDK17, CDK5R2, CDK5RAP2, CDKN1C, CDV3, CDYL2, CELF1, CELF2, CEP164, CEP68, CFAP298, CFAP54, CHD2, CHD7, CHD9, CHID1, CHMP4B, CHRM1, CHSY1, CHSY3, CIRBP, CLIC6, CLIP1, CLIP3, CLMN, CLN8, CLPP, CLPTM1L, CLSTN2, CLTA, CLUH, CNKSR1, CNOT10, CNOT6, CNPY3, CNR2, CNTN1, CNTN4, CNTN5, COA7, COA8, COBLL1, COL4A4, COL4A5, COL4A6, COL9A2, COPZ2, CORO1B, COTL1, COX5A, COX7B, COX7C, CPEB4, CRBN, CREBRF, CREBZF, CRYZL1, CTDSPL2, CTNNA2, CTPS1, CTSC, CTSH, CTSO, CUL5, CUX1, CXXC5, CYP1B1, DAB2, DBT, DCBLD1, DCLK1, DDHD1, DDR1, DDR2, DENND1B, DENND3, DET1, DGKQ, DHFR, DHX30, DIAPH2, DIDO1, DIRAS1, DIS3L2, DKC1, DLC1, DLG1, DLGAP4, DMRT2, DMXL1, DMXL2, DNAAF1, DNAH1, DNAJA4, DNAJC1, DNAJC5B, DNMT1, DOCK1, DOCK3, DOCK8, DOCK9, DPH6, DPP7, DRC9, DST, DTNA, DUSP22, DUSP4, DUSP7, DYNC2I1, EBF1, ECSCR, EED, EEF1D, EEF1E1, EFEMP1, EFNA1, EGFR, EHBP1L1, EID1, EIF3A, EIF3B, EIF3E, EIF3G, EIF3K, EIF3M, EIF4E3, ELAVL1, ELL, ELOVL7, ELP4, ENAH, ENPP2, ENTPD1, ENTPD2, EP300, EP400, EPB42, EPHA8, EPHB1, EPHB6, EPSTI1, ERC1, ERC2, ERCC1, ESRRB, ESRRG, ETFA, EXOC3L2, EZR, F12, FA2H, FADS3, FAH, FAM107B, FAM133A, FAM13A, FAM149A, FAM174C, FAM178B, FAM20B, FAM53A, FANCD2, FANCI, FAS, FBL, FBN3, FBXL18, FBXL20, FBXW10B, FCHO2, FCHSD2, FCN1, FCRL5, FER, FGR, FHL1, FKTN, FLOT1, FNBP4, FNIP2, FOXN4, FOXO1, FOXO6, FOXP2, FPR1, FRZB, FSTL5, FUT3, FUT8, FXR1, FZD3, GALE, GALNT12, GALNT2, GALT, GAPVD1, GAS2, GBA3, GFM1, GGA1, GGCX, GJB4, GLA, GLIS3, GMPR, GMPS, GNAO1, GNAS, GNG2, GOLGA8A, GPATCH1, GPATCH4, GPBP1L1, GPM6A, GPR137B, GPR157, GPR173, GPR180, GPR50, GPR55, GPRC5D, GRID1, GRIP1, GRPEL1, GRSF1, GSDME, GSTM5, GSTO1, GTF2F1, GTPBP4, GUCY1A2, GYPA, H1-7, HACD1, HBM, HBS1L, HCK, HCRTR1, HDDC2, HELLS, HEMK1, HERC2, HIC2, HIF1A, HIP1, HIPK2, HIVEP3, HLA-DMA, HLA-DPB1, HLA-DQB2, HMGXB4, HNF4A, HNRNPM, HOMER1, HRH3, HS2ST1, HSP90B1, HSPA4, HTR4, ICAM1, ICAM3, IFI27, IFI44, IFT80, IGF2BP3, IGFBP6, IGLL5, IGSF11, IL10RA, IL12RB1, IL21R, IL2RA, IL2RB, IL6ST, ILF3, IMMP2L, INPP4A, INPP5E, INSR, IP6K2, IPO5, IPO7, IQCK, IQGAP2, IQSEC3, IRF4, ISG15, ISL2, ITGA8, ITGAM, ITGB1, ITGB2, ITGB3BP, ITGB4, ITGB5, ITGB8, ITPR1, ITPR2, ITPRIPL2, ITSN1, IVD, JADE2, JMJD1C, KANK1, KANSL3, KAT2A, KATNBL1, KCNAB1, KCNE3, KCNG2, KCNH3, KCNMB1, KCNQ5, KCNS3, KDM4B, KHDRBS3, KIAA0513, KIAA1217, KIF5C, KIT, KLHL20, KLHL24, KLHL42, KLK11, KLK4, KMT2C, KMT2D, KRABD3, L3MBTL1, LAMC1, LAMP5, LAPTM4B, LARP1, LARP4B, LARS2, LCNL1, LCP1, LDHB, LDLRAD4, LGMN, LIG3, LILRA2, LIMK2, LLPH, LMLN, LMX1A, LPAR5, LRFN3, LRP6, LRPPRC, LRRC25, LRRC32, LRRC41, LRRC43, LSAMP, LSM14A, LSM4, LSM7, LTBP1, LTBP3, LTN1, LUC7L3, LYN, LYRM4, LZTS2, LZTS3, MACROH2A1, MAGEC1, MAGI2, MAN1A1, MAN1A2, MAN1C1, MAN2A2, MAP1A, MAP2, MAP3K19, MAP4K4, MAP6, MAPK1, MAPK12, MAPK13, MARVELD2, MAT2B, MATR3, MBP, MCC, MCTP2, MDM2, ME2, MECR, MED1, MED13L, MED16, MEGF11, MEIS2, METRNL, MFAP3L, MFHAS1, MGA, MKLN1, MLIP, MLLT3, MMP16, MNDA, MORC2, MORN3, MRO, MRPL11, MRPL22, MRPL34, MRPL54, MRRF, MSI2, MSLN, MTDH, MTPAP, MTREX, MTSS1, MTUS1, MUC5AC, MX2, MXRA7, MYADM, MYEF2, MYEOV, MYLK, MYO6, MZF1, NAA25, NAA38, NAA40, NADSYN1, NAT10, NAV1, NAV2, NBEA, NCAM1, NCAPD3, NCEH1, NCLN, NCOR2, NDE1, NDNF, NDUFA12, NDUFA13, NDUFA3, NDUFAF2, NDUFS3, NDUFS7, NEDD9, NEK1, NEK6, NEO1, NETO2, NEU1, NFAM1, NFAT5, NFIA, NFX1, NGLY1, NGRN, NIFK, NKAPD1, NKX6-3, NLGN4X, NLK, NLN, NLRP2, NLRP7, NOB1, NOD2, NOL4, NOL4L, NOL9, NOP14, NOS1, NOSIP, NPM1, NPR3, NR3C1, NRG2, NRG3, NRIP1, NSD1, NT5DC1, NTNG1, NUCKS1, NUDT14, NUDT3, NUDT5, NUFIP2, NUP62, NUP85, OCLN, ODF2, OLA1, OPA3, OPHN1, OR8B8, OSBP2, OSGEPL1, OTOGL, OTULINL, OXR1, OXSM, PA2G4, PACSIN2, PAICS, PALD1, PAM16, PAPPA, PAQR8, PARP10, PARP12, PARP14, PARVG, PASK, PAXBP1, PCDH9, PCNT, PDCD2L, PDCD6, PDCL, PDHX, PDK1, PDLIM7, PDZRN4, PFKM, PFKP, PGLYRP2, PHB1, PHF21A, PIAS4, PIK3C2A, PIK3CB, PIK3R5, PILRA, PIM2, PIP5K1B, PIRT, PITPNC1, PKIG, PLA2G4A, PLAA, PLAAT3, PLAUR, PLBD1, PLCB4, PLCL1, PLCL2, PML, PNKD, POLR1D, POLR2G, POLR2I, POLR3K, POLRMT, POM121C, POU2F2, PPAN, PPIA, PPP2R2B, PPP2R5C, PPP6R3, PRC1, PRDM5, PRELP, PRICKLE1, PRICKLE2, PRKAG2, PRKAR2A, PRKCA, PRKD2, PRKG1, PRODH2, PRPF4, PRPF6, PRR5, PRR7, PRRC2C, PRSS21, PRSS8, PSEN2, PSIP1, PSMA1, PSMA4, PSMB7, PSME4, PSMG4, PSRC1, PSTK, PTCD2, PTCH1, PTEN, PTGIR, PTK6, PTPN22, PTPRC, PTPRD, PTPRG, PTPRK, PTPRM, PWWP2A, PXDC1, PXYLP1, QSER1, QSOX2, QTRT1, RAB11A, RAB14, RAB28, RAB2A, RAB3IL1, RAB6B, RABGAP1L, RALGPS1, RANBP2, RAP1A, RAP1GAP2, RAPGEF4, RAPGEF5, RASA2, RASEF, RASSF6, RAVER2, RBBP6, RBFOX2, RBM39, RBMS1, RBMX, RBMX2, RCAN1, RCN3, RECK, REX1BD, RFT1, RFTN1, RFX3, RHAG, RHOF, RHOQ, RNASEH2C, RNF111, RNF144A, RNF208, RNF44, ROBO1, ROR2, RPL13A, RPL22, RPL24, RPL29, RPL35A, RPP40, RPS10, RPS19, RPS20, RPS24, RPS7, RPS9, RPSA, RRAGD, RRAS2, RRBP1, RREB1, RRM2, RSF1, RSRC1, RSRP1, RTN4, RTN4R, RTP4, RUVBL1, RUVBL2, RYK, S100A12, SAC3D1, SAE1, SAFB, SAFB2, SAMD12, SASH1, SATB1, SAXO1, SBF2, SCAI, SCAPER, SCD5, SCIN, SCNN1B, SCYL2, SDHAF2, SEC24A, SEH1L, SEL1L3, SERBP1, SERPINA1, SETBP1, SEZ6L2, SF1, SF3A2, SFI1, SGK1, SGPP1, SGPP2, SHQ1, SHROOM3, SIDT1, SKAP2, SKIC8, SLC12A9, SLC16A3, SLC16A7, SLC17A7, SLC22A17, SLC22A23, SLC22A7, SLC24A1, SLC25A45, SLC25A5, SLC29A1, SLC2A3, SLC35A3, SLC37A1, SLC41A2, SLC47A1, SLC4A1, SLC67A1, SLC7A5, SLC9D1, SLF1, SLFN5, SLTM, SMAD1, SMARCA2, SMARCA4, SMARCC1, SMC5, SMOC1, SMOX, SMPDL3B, SNAPC3, SNAPC5, SNCA, SNRNP70, SNRPF, SNRPG, SNRPN, SNX1, SNX18, SNX5, SNX9, SOCS6, SOCS7, SON, SORD, SOX13, SPARC, SPEF2, SPEN, SPICE1, SPIN3, SPSB1, SQSTM1, SRA1, SRFBP1, SSBP3, SSBP4, SSPN, ST14, ST3GAL6, ST6GAL1, ST8SIA3, STAB1, STAG2, STARD9, STAT5B, STK40, STOML2, STON2, STX16, SUB1, SULF2, SUSD1, SVIL, SWAP70, SYMPK, SYN2, SYNGR3, SYT1, TAFA5, TALDO1, TAOK1, TBC1D16, TBC1D2B, TBCA, TBCEL, TCF3, TCL1A, TEK, TENT4A, TET3, TEX264, TFAP2A, TFDP2, TFE3, TFRC, TGM3, TGM7, THBD, THEMIS2, THOC2, THOP1, TJP1, TKT, TLR3, TMBIM6, TMCC1, TMED3, TMEM108, TMEM163, TMEM168, TMEM192, TMEM220, TMEM259, TMEM260, TMEM63A, TMOD2, TMTC2, TMX2, TNFAIP2, TNFRSF18, TNPO1, TNRC6B, TNRC6C, TNS1, TOMM5, TOP1MT, TOPBP1, TP53I11, TPM4, TRA2A, TRA2B, TRAP1, TRAPPC5, TRIM13, TRIM14, TRIM22, TRIM50, TRIO, TRIQK, TRMT1, TRNT1, TRPM6, TRPV2, TSHR, TTBK1, TTC3, TTC39A, TTC7B, TTF1, TUBGCP6, TUSC1, TUT7, TYMP, TYROBP, UBAC1, UBE3D, UBXN2A, UBXN8, UCKL1, UGT8, UHRF1, UIMC1, UNC13B, UNC93B1, UPF1, URI1, USP18, USP31, USP34, USP42, UTP14A, UTRN, UVRAG, VARS1, VASH1, VDR, VILL, VNN2, VPS13A, VPS33B, VPS37B, VPS51, WASL, WDFY4, WDPCP, WDR1, WDR18, WDR41, WDR64, WFIKKN2, ZBED3, ZBED6, ZBP1, ZBTB20, ZBTB35, ZBTB38, ZBTB43, ZBTB44, ZC3H4, ZC3H8, ZDHHC14, ZDHHC21, ZFAND4, ZFC3H1, ZFR, ZIM2, ZMYND8, ZNF124, ZNF136, ZNF160, ZNF169, ZNF195, ZNF26, ZNF275, ZNF292, ZNF367, ZNF419, ZNF420, ZNF43, ZNF439, ZNF45, ZNF451, ZNF479, ZNF503, ZNF507, ZNF529, ZNF536, ZNF561, ZNF564, ZNF566, ZNF592, ZNF717, ZNF789, ZNF79, ZNF791, ZNF800, ZNF81, ZNF827, ZNF843, ZNF862, ZNRF1, ZNRF3, ZSCAN30, ZSWIM6
